Source: Rummagene, which extracts columns of genes from supplementary tables. Genes are given as human symbols even where the study used another organism, and not in the table's order.

Genes (6): PCMT1 PAN3 NCOA1 CDKAL1 TRIQK ARHGEF33
Column: main.nxml--Gene_symbol
Caption: circRNAs and mRNAs to construct a DEcircRNA-DEmiRNA-DEmRNA network, which included 17 miRNAs, 11 circRNAs (**Table 1**)  Details of the 11 circRNAs in the DEcircRNA-DEmiRNA-DEmRNA network in AR–PAN3TRIQKCDKAL1PCMT1ARHGEF33NCOA1

Paper: PMC8233375
